Source: Rummagene, which extracts columns of genes from supplementary tables. Genes are given as human symbols even where the study used another organism, and not in the table's order.

Genes (363): KRABD1, KRABD2, KRABD4, POGK, PRDM7, PRDM9, RBAK, SSX1, SSX2, SSX2B, SSX3, SSX4, SSX4B, SSX5, ZFP1, ZFP14, ZFP28, ZFP30, ZFP37, ZFP57, ZFP69, ZFP69B, ZFP82, ZFP90, ZIK1, ZIM3, ZKSCAN1, ZKSCAN2, ZKSCAN3, ZKSCAN4, ZKSCAN5, ZKSCAN7, ZKSCAN8, ZNF10, ZNF100, ZNF101, ZNF112, ZNF114, ZNF12, ZNF124, ZNF132, ZNF133, ZNF135, ZNF136, ZNF138, ZNF14, ZNF140, ZNF141, ZNF154, ZNF155, ZNF157, ZNF160, ZNF169, ZNF17, ZNF175, ZNF177, ZNF18, ZNF180, ZNF181, ZNF182, ZNF184, ZNF189, ZNF19, ZNF195, ZNF197, ZNF2, ZNF20, ZNF200, ZNF202, ZNF205, ZNF208, ZNF211, ZNF212, ZNF213, ZNF214, ZNF215, ZNF221, ZNF222, ZNF223, ZNF224, ZNF225, ZNF226, ZNF227, ZNF229, ZNF230, ZNF233, ZNF235, ZNF248, ZNF25, ZNF250, ZNF251, ZNF253, ZNF254, ZNF256, ZNF257, ZNF26, ZNF263, ZNF264, ZNF267, ZNF268, ZNF273, ZNF274, ZNF275, ZNF28, ZNF282, ZNF283, ZNF284, ZNF286A, ZNF287, ZNF3, ZNF30, ZNF300, ZNF302, ZNF304, ZNF311, ZNF317, ZNF320, ZNF324, ZNF324B, ZNF331, ZNF333, ZNF334, ZNF337, ZNF33A, ZNF33B, ZNF34, ZNF343, ZNF347, ZNF350, ZNF354A, ZNF354B, ZNF354C, ZNF37A, ZNF382, ZNF383, ZNF394, ZNF398, ZNF404, ZNF41, ZNF415, ZNF416, ZNF417, ZNF418, ZNF419, ZNF420, ZNF425, ZNF426, ZNF429, ZNF43, ZNF430, ZNF431, ZNF432, ZNF433, ZNF436, ZNF439, ZNF44, ZNF440, ZNF441, ZNF442, ZNF443, ZNF445, ZNF446, ZNF45, ZNF454, ZNF460, ZNF461, ZNF468, ZNF470, ZNF471, ZNF473, ZNF479, ZNF480, ZNF483, ZNF484, ZNF485, ZNF486, ZNF487, ZNF490, ZNF492, ZNF493, ZNF496, ZNF500, ZNF506, ZNF510, ZNF514, ZNF517, ZNF519, ZNF525, ZNF527, ZNF528, ZNF529, ZNF530, ZNF534, ZNF540, ZNF543, ZNF544, ZNF546, ZNF547, ZNF548, ZNF549, ZNF550, ZNF551, ZNF552, ZNF554, ZNF555, ZNF556, ZNF557, ZNF558, ZNF559, ZNF560, ZNF561, ZNF562, ZNF563, ZNF564, ZNF565, ZNF566, ZNF567, ZNF568, ZNF569, ZNF57, ZNF570, ZNF571, ZNF573, ZNF577, ZNF578, ZNF582, ZNF583, ZNF584, ZNF585A, ZNF585B, ZNF586, ZNF587, ZNF589, ZNF595, ZNF596, ZNF597, ZNF599, ZNF605, ZNF606, ZNF607, ZNF610, ZNF611, ZNF613, ZNF614, ZNF615, ZNF616, ZNF619, ZNF620, ZNF621, ZNF624, ZNF625, ZNF626, ZNF627, ZNF630, ZNF641, ZNF649, ZNF658, ZNF662, ZNF665, ZNF667, ZNF669, ZNF670, ZNF671, ZNF674, ZNF675, ZNF676, ZNF677, ZNF678, ZNF679, ZNF680, ZNF681, ZNF682, ZNF684, ZNF688, ZNF689, ZNF69, ZNF695, ZNF699, ZNF7, ZNF700, ZNF701, ZNF705A, ZNF705B, ZNF705D, ZNF705G, ZNF707, ZNF708, ZNF709, ZNF713, ZNF714, ZNF716, ZNF717, ZNF721, ZNF724, ZNF726, ZNF727, ZNF729, ZNF730, ZNF732, ZNF736, ZNF737, ZNF738, ZNF74, ZNF746, ZNF747, ZNF749, ZNF75A, ZNF75D, ZNF763, ZNF764, ZNF765, ZNF766, ZNF77, ZNF772, ZNF773, ZNF776, ZNF777, ZNF778, ZNF780A, ZNF780B, ZNF782, ZNF783, ZNF785, ZNF786, ZNF789, ZNF79, ZNF790, ZNF791, ZNF792, ZNF793, ZNF799, ZNF8, ZNF805, ZNF808, ZNF81, ZNF813, ZNF814, ZNF816, ZNF823, ZNF829, ZNF836, ZNF84, ZNF841, ZNF844, ZNF845, ZNF846, ZNF85, ZNF852, ZNF860, ZNF862, ZNF875, ZNF878, ZNF879, ZNF880, ZNF891, ZNF90, ZNF91, ZNF92, ZNF93, ZNF98, ZNF99, ZSCAN25, ZSCAN32
Column: 13100_2022_279_MOESM9_ESM.xls-Human_KRAB-ZFPs-Information_of_all_human_KRAB-ZFP_genes
Caption: including mice and humans [6, 29–32]. As the circular genomic map demonstrated in Fig. **1**  Additional file 9 Supplementary Table 1. All mouse and human KRAB-ZFP genes (information for Fig. 1 A and S1A)

Genes (208): ZFP14, ZFP28, ZFP30, ZFP82, ZIK1, ZIM3, ZNF100, ZNF101, ZNF112, ZNF114, ZNF132, ZNF135, ZNF136, ZNF14, ZNF154, ZNF155, ZNF160, ZNF17, ZNF175, ZNF177, ZNF180, ZNF181, ZNF20, ZNF208, ZNF211, ZNF221, ZNF222, ZNF223, ZNF224, ZNF225, ZNF226, ZNF227, ZNF229, ZNF230, ZNF233, ZNF235, ZNF253, ZNF254, ZNF256, ZNF257, ZNF264, ZNF274, ZNF28, ZNF283, ZNF284, ZNF30, ZNF302, ZNF304, ZNF317, ZNF320, ZNF324, ZNF324B, ZNF331, ZNF333, ZNF347, ZNF350, ZNF382, ZNF383, ZNF404, ZNF415, ZNF416, ZNF417, ZNF418, ZNF419, ZNF420, ZNF426, ZNF429, ZNF43, ZNF430, ZNF431, ZNF432, ZNF433, ZNF439, ZNF44, ZNF440, ZNF441, ZNF442, ZNF443, ZNF446, ZNF45, ZNF460, ZNF461, ZNF468, ZNF470, ZNF471, ZNF473, ZNF480, ZNF486, ZNF490, ZNF492, ZNF493, ZNF506, ZNF525, ZNF527, ZNF528, ZNF529, ZNF530, ZNF534, ZNF540, ZNF543, ZNF544, ZNF546, ZNF547, ZNF548, ZNF549, ZNF550, ZNF551, ZNF552, ZNF554, ZNF555, ZNF556, ZNF557, ZNF558, ZNF559, ZNF560, ZNF561, ZNF562, ZNF563, ZNF564, ZNF565, ZNF566, ZNF567, ZNF568, ZNF569, ZNF57, ZNF570, ZNF571, ZNF573, ZNF577, ZNF578, ZNF582, ZNF583, ZNF584, ZNF585A, ZNF585B, ZNF586, ZNF587, ZNF599, ZNF606, ZNF607, ZNF610, ZNF611, ZNF613, ZNF614, ZNF615, ZNF616, ZNF625, ZNF626, ZNF627, ZNF649, ZNF665, ZNF667, ZNF671, ZNF675, ZNF676, ZNF677, ZNF681, ZNF682, ZNF69, ZNF699, ZNF700, ZNF701, ZNF708, ZNF709, ZNF714, ZNF724, ZNF726, ZNF729, ZNF730, ZNF737, ZNF738, ZNF749, ZNF763, ZNF765, ZNF766, ZNF77, ZNF772, ZNF773, ZNF776, ZNF780A, ZNF780B, ZNF790, ZNF791, ZNF792, ZNF793, ZNF799, ZNF8, ZNF805, ZNF808, ZNF813, ZNF814, ZNF816, ZNF823, ZNF829, ZNF836, ZNF841, ZNF844, ZNF845, ZNF846, ZNF85, ZNF875, ZNF878, ZNF880, ZNF90, ZNF91, ZNF93, ZNF98, ZNF99
Column: 13100_2022_279_MOESM16_ESM.xlsx-human_chr19_3AA-Fingerprints_of_ZnFs_associated_with_human_KRAB-ZFPs_on_chr19_216_proteins_2719_ZnFs
Caption: observation was also obtained from the analyses of human KRAB-ZFPs on chromosome 19 (including 5**8**)  Additional file 16 Supplementary Table 8. Fingerprints of the 216 Human KRAB-ZFPs on chr19

Paper: PMC9647903
